Paper: PMC12340057
Source: Rummagene, which extracts columns of genes from supplementary tables. Genes are given as human symbols even where the study used another organism, and not in the table's order.

Column: 41598_2025_14897_MOESM2_ESM.xlsx-Table_S2-Supplementary_Table_S2_The_best_substitution_model_of_each_alignment_from_the_ModelFinder
Genes (13): MT-ATP8, MT-ND6, MT-ATP6, MT-ND2, MT-CO1, MT-CO3, MT-ND4L, MT-ND4, MT-ND1, MT-CO2, MT-ND5, MT-ND3, MT-CYB
